Paper: PMC8203398
Gene lists read by software from the paper's tables and supplementary files (Rummagene). Names were converted to human gene symbols, whatever the organism studied; row order is not kept.

Column: ECAM2021-9980949.nxml--Name
Caption: by degree value and the key gene nodes were mapped accordingly, as shown in **Table 1**  Topological analysis of the targets of ursolic acid on colon cancer (top 20)IL6MAPK3VEGFAPTGS2CASP3TNFMAPK8CCND1JUNSTAT3ESR1FOSIL1BRELACREB1MMP9BCL2L1PPARGMMP2AR
Genes (20): AR, BCL2L1, CASP3, CCND1, CREB1, ESR1, FOS, IL1B, IL6, JUN, MAPK3, MAPK8, MMP2, MMP9, PPARG, PTGS2, RELA, STAT3, TNF, VEGFA
